Paper: PMC5508589
Source: Rummagene, which extracts columns of genes from supplementary tables. Genes are given as human symbols even where the study used another organism, and not in the table's order.

Column: v1.xml-Table_2-Gene
Genes (15): ADORA2A, ANO2, BDKRB2, CLU, COMT, DBI, DRD1, HTR2A, PDYN, PKP1, PLEKHG1, SDK2, SLC6A4, TPH2, ZNF574
